Paper: PMC2833216
Source: Rummagene, which extracts columns of genes from supplementary tables. Genes are given as human symbols even where the study used another organism, and not in the table's order.

Column: v1.xml-Table_1-Gene_Name
Genes (37): CLEC7A, LYVE1, HTR3A, FCGBP, CYP1A1, UGT1A9, CYP1B1, PDCD6, CHRNA3, GPX2, ALOX12B, AKR1C2, ALDH3A1, SOX9, ALOX15B, ANKRD37, LYPD5, CCL26, CCL5, HILPDA, CEACAM7, IGF2BP3, GPR15LG, RPTN, S100A7, PNLIPRP3, CD207, NQO1, CCL18, PEG3, MUC1, PTGES, CYTL1, KRT10, UGT1A10, LEPR, YOD1

Column: v1.xml-Table_4-Oral_vs_Airway
Genes (11): FCGBP, ALDH3A1, CEACAM5, NQO1, CEACAM6, UGT1A10, CYP1B1, CYP1A1, MUC1, CEACAM7, GPX2
